Gene lists read by software from the paper's tables and supplementary files (Rummagene). Names were converted to human gene symbols, whatever the organism studied; row order is not kept.

Genes (6): APEX1, B2M, LIG3, LIG4, XRCC1, XRCC4
Column: ijms-25-10405.nxml-Table_2-Target

Paper: PMC11476898
